Source: Rummagene, which extracts columns of genes from supplementary tables. Genes are given as human symbols even where the study used another organism, and not in the table's order.

Genes (12): SEMA5A, NSF, HIP1R, GAK, HLA-DRA, PRKN, DLG2, TPM1, CYRIB, AAK1, APOE, SH3GL2
Column: genes-11-01385.nxml--Proteins_for_PD_Regulation
Caption: chain (HLA-DRA). Furthermore, we detail the physiological characteristics and localization of each interaction protein (**Table 2**)  Details of the identified proteins in the interaction between PD and periodontitisParkinson’s DiseaseSEMA5AFAM49BTPM1APOEPARK2HIP1RGAKAAK1SH3GL2CTSBHLA-DRANSFPeriodontitisTHSD4NLGN1ACTN1ACTN2ABCA1SMURF2IGF2RHLA-DOAParkinson’s Disease and PeriodontitisDLG2

Genes (7): NLGN1, ABCA1, SMURF2, ACTN2, THSD4, ACTN1, IGF2R
Column: genes-11-01385.nxml--Proteins_for_Periodontitis_Regulation

Genes (21): NLGN1, HLA-DOA, ABCA1, ACTN1, AAK1, SEMA5A, SH3GL2, THSD4, SMURF2, ACTN2, CTSB, HIP1R, NSF, GAK, PRKN, CYRIB, TPM1, HLA-DRA, IGF2R, DLG2, APOE
Column: genes-11-01385.nxml--Protein_Symbol

Paper: PMC7700320
